Paper: PMC9194457
Source: Rummagene, which extracts columns of genes from supplementary tables. Genes are given as human symbols even where the study used another organism, and not in the table's order.

Column: main.nxml--Official_gene_symbol
Caption: and cellular redox homeostasis, consisting of antioxidant proteins that scavenge ROS (Fig. 5C and **Table 1**)  List of reduced antioxidant enzymes in Cxcl5 KO mice fed a high-fat dietDLDPRDX1PRDX2PRDX3PRDX4PRDX5PRDX6P4HBPDIA3PDIA4PDIA6TXNDC5TXNL1
Genes (13): PDIA4, PDIA3, DLD, PRDX4, TXNL1, PRDX1, P4HB, PRDX6, PRDX5, PRDX2, PRDX3, TXNDC5, PDIA6
